Paper: PMC7889611 (part 6 of 7)
Source: Rummagene, which extracts columns of genes from supplementary tables. Genes are given as human symbols even where the study used another organism, and not in the table's order.

Column: 41467_2021_21346_MOESM6_ESM.xlsx-Keratinocyte-like-Unnamed_0
Caption: further define heterogeneity within the epithelial compartment, the three epithelial superclusters (Fig. 1d, Epithelium-1, -**2**)  Supplementary Data 2
Genes (1926): MMP14, WNT7B, AVPI1, KRT78, UBE2A, AP1AR, TUBA1C, GSTK1, DSTN, RPP25, EXPH5, ISG15, VSIG2, SELENOT, F3, SWAP70, PLEKHN1, NHSL2, ATP6AP1, GAREM1, RBBP9, SPINK6, NPC2, PRDM1, CDC42, CHMP3, NTN1, KIFC3, DMRTA2, STMP1, SIPA1L3, IFI27, RNF144B, UBE2D1, RPS6KA4, PLXNB2, NUP50, TMEM40, PRSS27, KRT23, RGS20, ENG, HFE, CPEB2, GPX2, GTF2IRD1, LY6G6C, SYPL1, AP3S1, MGAT3, AP2S1, CHMP2A, ATP1B1, STXBP2, UXS1, PNPLA2, SH3GL1, AHCYL1, LAMTOR5, OCLN, H2BC5, CRABP2, CCNDBP1, PTGR1, CCDC120, FUT2, SYNJ2, IDS, ERLIN1, GIPC1, ARPC3, GNB2, H4C8, TENT5B, IFNAR1, GDPD3, WWP1, VDAC1, TCIM, NOD2, MAX, GABARAPL2, PPT1, LMO4, PDLIM5, ERBB3, PAFAH2, TMEM141, KRT2, BHLHE40, MUC15, LIPH, DUSP4, BTC, LAD1, LEPROTL1, UPK1B, KRT77, SCEL, SLC4A11, STX3, COQ10B, SAMD12, EPB41L4B, SMCO4, CMPK2, ASGR1, UPK2, PARM1, GM2A, RHPN1, JUND, LAMP1, SCARB2, F11R, SELENOI, SERP1, SORD, HTR3A, PTBP3, ELL2, MYOF, CTSA, H3C10, EDN1, ZBTB7A, ALAS1, NAPRT, ARL8B, GNE, BCL2L11, EPN3, CTSB, NOTCH3, STX12, CLIP1, IRAK3, CMPK1, SSH3, AKTIP, SEC61A1, STARD10, DNM2, HMOX1, EPHA2, ADH7, SLC9A2, MX2, CAPG, RAB5B, PPP6C, TC2N, KIAA0513, KIAA0319L, EI24, DVL1, TMPRSS11F, NABP1, DSC1, TMEM87B, WASHC1, PRSS12, NDRG1, CDH26, TMED7, TMEM219, RAB1B, GNAI3, CSK, SIAH2, TMEM54, LGALS7B, S100A2, TPM4, CDC42EP1, BCL10, GBP5, ENPP4, GK, FEZF2, WSB2, CDKN1A, ABCA13, GRHL1, PI3, SUOX, TMEM179B, PRKCI, EPSTI1, MMP19, IQANK1, SACK1G, KDM7A, SACK1H, CLCA2, SAR1B, RGL2, NHSL1, SMARCD2, MYL12B, TMEM127, GBP3, ARHGAP27, RNF10, BACE2, SH3GLB2, CIPC, FBXO3, PRELID1, PLBD1, KLF8, TOM1L2, HDAC5, P2RY2, VPS37B, RELCH, CIDEA, SLC35A3, LMNA, UFM1, CD9, TNFSF10, SASH1, FAABTP, TMPRSS4, EIF5A, CHPT1, ITGAM, ACOX1, SCYL2, TFCP2L1, QSOX1, SLC37A1, ADD3, HUWE1, BLOC1S2, EFCAB14, ABLIM1, TNS4, PABPC1, SF3B3, RALB, SLCO3A1, FLG2, LRRC8A, BCL2L2, SRGN, RDH13, RNF19A, LMTK3, CXCL16, TNIP1, LYPD3, IL20RB, MYCBP, KLK11, C18orf32, KRT80, CXCL17, UBC, KRT6C, SLC39A11, RUNX2, RNASE1, MINDY2, HSD17B2, RAD23B, CEACAM1, RIOX2, OGA, GPD2, CYP2J2, ADAM23, DEGS2, MAB21L4, LYPLA1, TSLIG1, DUSP5, SH3RF2, CREG1, CCPG1, PSORS1C2, EPHB3, EVPL, CLIP4, CDSN, AMN, HM13, KLK12, TET3, MTIF3, MED8, ATP5ME, EDEM3, SERPINB4, TSPAN1, ARPC5L, HBB, HERC6, RDH12, HLA-F, EMC2, KRT17, TEAD3, SLC5A6, CNDP2, KIF13B, RRAD, TMEM185A, PRSS3, GABARAP, HLA-A, STRN, SLC25A37, POP7, FAM110A, ASAP3, DYNLT1, TMEM51, DBNL, PRLR, TAGLN2, ADAM10, S100A6, CYP4F3, PTS, COL16A1, RNF128, SORL1, B3GALT5, LASP1, ABHD11, MAP1LC3A, CERS3, TMOD3, DGKA, CSDE1, MMRN2, SUN1, APOL1, SIK1, VAMP8, PCSK7, CITED4, C6orf15, VGLL1, NHERF2, ADGRG1, MARCO, MAFF, SBDS, CELSR2, ULK1, IL34, MGST2, ZSCAN31, RAB11FIP4, BMP2K, KLK10, CBLC, B4GALT5, ENDOD1, ARAP2, SLC16A9, RNF11, RARRES1, MANF, RAB10, PCCA, SPNS2, RNF149, CYP4X1, FYCO1, SP6, KRT36, STX19, CTHRC1, FGFR3, CIB1, ZNF524, CCDC69, ZNF90, PSD4, CHMP2B, MGLL, DMKN, MCTS1, KRT4, EPS8L1, EHD1, CREB3L2, DPH3, IQGAP2, ATP2B4, RLIG1, SMPDL3A, ASAH1, ARHGAP32, SERAC1, UBXN10, ARPC5, RGS1, ILDR1, ACAP3, CHMP1B, HLA-DRA, TXNDC17, PPDPF, B3GALT4, RAB5IF, SLC31A2, SH3GLB1, MICALL1, FAM114A1, S100A9, CXCL6, VTA1, MMP7, BAG1, CLINT1, UBAC2, COX5A, VTCN1, RPN1, SREBF1, ATP2C2, INAVA, EIF4G1, ITGB8, TMEM134, PPL, HECA, FUT3, GK5, FABP7, SCO2, CASP3, KRT10, MARCHF2, LSP1, LIN7B, TMEM140, APOBEC3A, CGN, STEAP3, MAGI1, TJP3, IVL, SLC48A1, WWTR1, ULK3, CFD, ZDHHC3, LAMTOR3, LGALS9, ELOB, CSNK1A1, PPP1R14C, TMED10, MCL1, WBP2, BNIP3L, SEMA3F, ATP6V1D, HTATIP2, VWA1, IDH1, RANGAP1, SARAF, SH3BGRL2, FAM25A, KRT9, CD82, TRIM2, A2ML1, LYNX1, SPG11, EVA1C, CTSC, TIMP2, MRPL33, SPRR1A, SREK1IP1, NAALADL2, NBEAL2, DDX5, VAMP5, REEP3, SCPEP1, CRIP1, ABHD17C, GSN, RAB27B, KLF4, SCGB2A1, HMGCR, ST3GAL4, PALMD, TMSB4X, SACK1A, WWC1, MAP2, NBEA, RASSF7, SUCLA2, TSPAN15, S100A8, ALDH1A3, COMT, MPRIP, RAET1L, SPPL3, LYPD6B, MYEOV, LRRC26, ZNF185, HES1, PEA15, EMP2, ATXN7, SLPI, RER1, PPCS, CSRNP1, CALB1, DDI2, SLURP1, TRIM25, SLC16A3, DLX5, ZNFX1, SERTAD2, ATP6V1G1, TVP23B, SFTA2, SLC39A6, PDCD6, MIA, SULT2B1, TTC23, C6orf132, GRAMD4, FKBP2, OLFM4, DUOXA1, TYRO3, SLC25A13, TXNDC9, PLCD1, ANKRD22, CHMP1A, RORA, ZMAT3, CTTN, NCF1, KLF3, SLC35B3, KRT6B, MOB4, CFL1, GJB2, CHCHD7, CLTC, KRT13, GAK, ADIRF, ATP6V1B1, TUBA4A, PERP, TFPI, APOL6, RNF167, KLK6, ITPRID2, INPP5D, SNAP23, SLC9A4, CLDN7, B3GNT2, ULBP2, RAB3IP, ARF6, KCNK7, CLEC7A, CD59, IRAK2, TRIM38, RNF103, CLDN16, KRT79, MROH6, WIPI1, CAPS, TECR, BCAS1, FLNB, GAST, EFNA3, LY6D, RHOC, CMTM8, CNP, HLA-DQA1, NCK1, CAB39, SLC44A1, H2BC21, SSR4, HOOK3, DSC3, RND3, H2AC25, ATP6V1C2, PARP12, CYSRT1, STN1, UCHL3, NEIL1, SEMA7A, CERS4, BCAS2, SVIP, VPS4B, GFUS, NFE2L1, ZMYND8, SPCS3, SETD7, TMEM165, CSF2RB, PRMT2IP, DESI1, TM4SF1, SLC28A3, SERPINB1, PPP1CB, IER5, EAF1, IKZF2, FRMD8, ANXA3, VILL, EML3, CCNO, PLEKHG6, NBPF19, CHIT1, ESRP2, TDP2, SGPP2, GPR15LG, RHOA, TNFRSF11A, PROM2, DAPL1, SYNGR2, PPP1R13L, PLXDC2, DUOX1, BAG6, ATP6V0D1, PDXK, MVD, PVR, R3HDM4, FRK, ACADVL, STARD5, PPP2R2A, RUSC1, PLPP2, NECTIN4, MARCHF5, TPM1, CYP4F22, DLGAP4, PPP1R3B, USP6NL, COXFA4L3, CLDN4, RPIA, ACTN4, LRP10, ATP1A1, FARP2, SCD, SDHC, CDS1, GUK1, YPEL3, PXMP4, DNAJB2, UFC1, S100A10, LSR, MINK1, COPG1, ZNF385A, DDRGK1, NTAN1, CD44, AHNAK2, FAM219B, MANSC1, MYCBP2, UBL3, HDHD3, FXYD3, SH3D19, HLA-DRB1, ADGRF4, KRT19, PAK4, COL15A1, TGM1, RABAC1, FAM131C, TNFSF9, DAZAP2, SLC30A1, SLC35F6, ADAM9, MUC4, ABLIM3, TNFRSF25, TMEM154, SLC20A1, EIF5AL1, RAB25, CYTH2, NCK2, FAM178B, CD2AP, KCNK1, WDR62, SLC75A1, CD70, TRAF7, KCNK6, ACAA1, DAPP1, TSPAN14, BIRC3, ZFAND6, GNG5, ATP6V1B2, IL36G, RGS10, PLAAT3, NEBL, CEACAM19, TYMP, UBE2E1, WFDC5, KRT1, BIRC2, MAP3K1, GDE1, CCR7, RHOG, SMAGP, APOL4, ANXA8, ABHD2, SLC39A2, IRX3, TMEM147, TOB2, ST14, ARL1, PSTPIP2, N4BP3, LPIN3, TSHZ2, PTK6, TFAP2C, HEBP2, TMEM176A, HK1, SPINT1, MAP3K8, ARHGAP23, SPTLC2, ANKRD35, SPAG16, IL2RG, SH2D3A, TUT7, LIMK2, PET100, IL36RN, DCUN1D1, NDUFA7, KRTCAP2, EML4, B2M, SERPINB5, HIPK1, TAOK1, TMBIM1, CYB5A, GATA3, ERBB2, TNNC2, BMAL2, DBI, SLFN5, ADAM8, CLIC1, DEFB1, CSTA, IGFL2, ARRDC1, ARHGAP17, MUC1, NDUFV2, EEIG1, AQP1, ABCA12, DTX2, MAPK13, BIN2, S100P, NCKAP1, GNA15, LRRC8D, ACTR2, LGALS3, NCF4, PRSS22, MTA1, ECE1, CERT1, INAFM1, SDC4, HBA2, PPIC, GCNT4, ADTRP, RBP1, RBMS1, SPINK5, ACKR2, RECQL5, DSC2, MAGI3, NECTIN1, S100A12, CST6, RBM20, USP53, TIGAR, SPTBN2, TGFB2, DDAH1, TMC6, ZNF846, PELI1, KLRG2, KRTDAP, EFS, PRR13, SREBF2, LCN2, ATP6V1A, SEMA4D, LGMN, BIK, MYO5B, NSG1, PDCD4, MTCH2, EIF6, GDA, CXCL1, BPGM, BRK1, PRELID3B, TUFT1, TMED3, PGM2, KRT7, PPA2, CAPNS2, RAPGEFL1, TMED2, GTF2E2, DHRS1, HNRNPH2, CDH5, CHP2, MAP4K4, TOM1, RABIF, PRAG1, BROX, DENND2C, POLD4, SIRT7, EPAS1, SOCS6, DDA1, PSME3, TMEM33, CTNNA1, EPHA4, ZG16B, ACAP2, RNF152, SEPTIN8, MYH14, MSRB1, SPRR1B, NOTCH2, MPP7, NMU, PSME1, PAM, S100A7, BNIPL, NHSL3, CTSH, DERA, B3GNT5, RASAL1, KIFC2, ALAD, ZNF254, CSF2RA, ELF3, LRCH4, ASS1, STK40, PSEN1, CUL3, SYTL1, ZDHHC12, BLNK, NDUFB3, ACBD3, MYO1E, ARHGAP40, CALML5, TBC1D17, ATP6V0A4, MUC16, UNC13B, UAP1, SPINK2, ZSWIM8, CAMK2G, PRKCH, CD46, FYB1, SHKBP1, MUCL1, SLC25A5, MSLN, CTSD, BACH1, ARF4, SMIM14, TPD52L1, PWWP2B, GABRP, SLC5A8, PIGC, ACBD5, UQCR11, AP1G2, CDC50A, SDC1, HLA-DPA1, RCC2, OASL, NAAA, UCP2, ATP5MK, TALDO1, CXCL8, TPRG1, GRHL3, KRT31, EGLN3, RUFY3, RASEF, GLIPR1, SEC23B, ANXA4, NT5C3A, MAP7, GPR137B, NOSIP, TMEM184A, SCNN1B, IQGAP1, ATP2A2, GJB5, COX7B, GGH, ABO, KRT6A, CRIP2, PLD1, ESRRA, MALL, LYN, SLK, UNC93A, NFATC3, TRIM13, YWHAB, UBE2B, AGR2, NAV2, BBLN, KDELR2, TMEM45A, CHMP4B, PLCB3, KYNU, LITAF, TLR1, CAMSAP3, EMB, CYP4F8, ORMDL2, IFI44L, TM7SF2, CYB561, C1orf56, PYCARD, RAB18, COMTD1, AADAC, SLC11A2, FA2H, SLC51A, SPINK9, AHNAK, ARL5B, OSBPL2, ELF5, MAL2, ZDHHC18, SLC35E1, SRD5A3, RNF39, DUSP10, MYORG, MYO5C, DAAM1, TMPRSS11A, CD58, MBOAT2, NAPA, SPINK7, YPEL5, CEBPA, CTNND1, PTPRF, MARK2, PLSCR1, TP53INP2, P4HB, CLCN3, MOB1A, CNGA1, ARF3, SFN, CEBPB, TAOK3, S100A16, MAP3K5, ZFP36, COX6B1, WFDC12, GLMP, HES2, TNNT3, SDCBP2, PCBP1, LRRC1, STK17A, SDR16C5, PYM1, TM9SF2, BAIAP2, IGF2BP3, B4GALT1, ATP13A4, ENSA, TMT1A, PSORS1C1, VSIG10L, CYP26A1, SLC39A8, ATP7A, LDLR, IL1R1, ARF1, TOR1AIP2, CD93, SLC44A2, TTC9, CYP2C18, UQCC3, FASN, TSPAN6, XBP1, ZBTB7B, MREG, MSL1, TMEM191C, SLC15A1, RAET1E, RNPEPL1, POU2F3, AK2, COQ2, SYTL5, YIPF4, ETV3, COX16, IER3IP1, CPEB4, LMBRD1, RAMAC, DYNLT3, REEP4, KPNA2, GOLGA3, RNASE7, MYD88, TACSTD2, ZMIZ2, NPAS2, DENND10, CLTB, SEC61G, CHST12, HSBP1L1, RASAL2, MDM2, PTPN3, CLDN3, PTPN13, INSR, PIM1, CRAT, AMMECR1, SERPINB2, NADSYN1, RAB7A, JAK2, BEST1, ERP44, NOL3, TANK, BSPRY, RNF145, POMP, ZDHHC20, GPR107, ANKRD13D, TTC7A, NPC1, PICALM, EHF, GCLM, GFOD2, LHPP, PARD6B, CDK19, BATF, TMEM9B, SAMHD1, GPR85, STK24, AGRN, ANKRD34B, POF1B, CPM, COG3, RHOV, LAMTOR2, ANO8, RBP7, UNC13D, ASAP2, RRM2B, E2F2, YWHAQ, TSC22D4, CD47, CHMP4C, SAMD9, SLC25A39, EDEM1, SGPL1, BAG3, TMPRSS11E, RHBDF2, SAA4, MAFK, MCUR1, SOX9, NAT2, TMEM59, PIGN, CLPTM1, CLIC2, SLC9A7, FURIN, NBDY, VPS13D, BCAP31, TCHP, PCP4L1, OXSR1, FAM174C, SLC71A2, EPHX3, COL9A2, TLCD1, TMEM259, CYP4B1, CD24, CASP14, H1-0, CNN2, ADM, RNF223, CHST6, GGT7, TMCC1, PHETA1, ERV3-1, TMBIM6, PSAPL1, CALCA, GPX1, PCDH1, BICDL2, TAF13, FLT1, PTPMT1, C19orf33, FOXE1, TSPO, CKB, CHST2, DSP, SMPD2, TWF1, YPEL2, HS3ST6, ATOX1, PPP1R1C, IDH2, NAGK, THEM6, KDM2B, TPD52, POLR2K, COX17, RAB1A, TST, SERPINB12, NCALD, TET2, SPAG1, NDFIP2, DAPK2, FAM135A, SERPINB13, TMEM45B, LRP11, EXOC1, STK17B, SLC34A2, ASPG, UBE2J1, SLC35C1, PINK1, MAPK3, ICAM4, KHDC4, SPRR2E, CD200, CTTNBP2NL, RASGEF1B, TMEM125, S100A4, TENT5A, MTURN, CDC42SE1, SPRR2D, WDR26, TRIM16, AKAP13, TLE3, CRYBG2, ANXA8L1, MAP1LC3B, CAPN2, SMIM5, AK1, ELOVL1, EIF3J, FNIP2, EPPK1, HIGD1A, IST1, IL4I1, NTN4, RHBDL2, SERF2, MFSD1, NIPAL2, AGFG2, PLS3, ATP10B, PI4KA, CCL20, SERINC5, RAB11A, C1orf210, ABI1, CENPM, SCNN1A, ISG20, TAX1BP1, GGT6, MPZL3, DHCR24, NUDT8, TIAM1, PAWR, IL18, PKP1, PLAAT4, FDPS, HLA-E, SYNE2, TNFRSF1A, NIPAL1, TMEM120A, PHLDB3, LRATD1, TAPBP, CAPN15, SQLE, TOP6BL, IFFO2, NDRG2, WFDC2, EN1, CDKN2B, A4GALT, CA13, ETF1, SGK1, KLF5, CCL27, MAD1L1, FOSL2, VWF, GNG12, GCNT3, MISP, H6PD, MPHOSPH6, TFEB, DYNLL1, TJP2, DPY30, AADACL2, CYP4F12, ABHD12, EREG, LRATD2, HIC2, AP1M2, TRADD, ATG9B, CKAP4, PTPRU, S100A11, PKP3, TMEM256, RAB11FIP1, THBD, JUP, FADS6, TRAK2, CRYAB, RAP2B, ADAM15, SLC15A2, CRB3, ICA1, SYTL2, WDR45B, ESRP1, NOP10, TICAM1, METRNL, MARVELD3, ARHGEF10L, STAT1, MX1, C15orf62, TNFAIP2, UBL5, SFTPD, CALM1, ALDH16A1, EPS8L2, CARD16, CTSS, B3GNT3, ERG28, KCTD5, EMP1, STAP2, MACC1, SHROOM3, LENG8, CASP10, GALNT7, ARSA, SLC5A3, TMBIM4, TPP1, ECM1, MOSPD3, APOL2, LTA4H, MAPKAPK3, CAMK2N1, CASZ1, DUSP1, ACP3, SOX2, LRRFIP2, TPRG1L, RHPN2, QPCT, IFI6, PRKX, VSIR, SCGB1A1, ANKRD13A, SDR9C7, CAPZA1, PLEKHG1, LIPK, LYPD2, SH3BGRL3, GPR87, ITM2B, FLVCR2, MYL12A, ACTR3, PDZK1IP1, NIBAN2, COX6A1, MYZAP, ARL14, RETREG3, LY6E, TPCN1, H2AC6, TMCO1, TNFRSF12A, GDF15, TMEM37, GTF3C2, H2AJ, KHNYN, RAB2A, PSCA, FAM3B, ZMPSTE24, MYO6, CAP1, EHD4, GBA1, PPP4C, APOBEC3C, TSPAN5, ERO1A, RANBP9, DPYSL3, BOK, LDAF1, GMPPB, AQP3, DPP4, MUC20, XDH, SERINC3, DSG1, CSTB, TMEM79, ALCAM, TMEM123, NICOL1, UBALD2, CARHSP1, STOM, BRAF, AUP1, TMEM71, PSENEN, SERPINA1, RPTN, MTMR3, LPCAT4, CXADR, SH3TC1, WEE1, C1GALT1C1, CNPPD1, TMEM63A, FDFT1, GSDMC, AREG, SERPINB7, GPC1, ZC3H12A, NDFIP1, MIEN1, DHRS9, CDKN2A, PIK3C2B, CNOT11, ANXA9, YWHAZ, MIDN, UCK2, HPSE, ZFAND2B, LGALSL, TMEM102, ARG1, CTNNBIP1, ATP8B1, BICD2, PPM1K, CLIC3, ATP6V0B, IVNS1ABP, GCHFR, ABCA4, ASPRV1, CPTP, LLGL2, OFD1, FOSL1, NHERF1, NYNRIN, SGMS2, CFB, VMP1, TSPAN17, SC5D, IL10RB, HS3ST3A1, UPK3B, SPRR3, SQOR, ARHGDIB, KRT8, NR2F6, STAT2, CHP1, SLC61A1, ITPKC, SDF2L1, LY96, TMEM167A, ACOT13, TMEM50A, JPT1, RTN3, CLCA4, NSF, ALOX12B, KRT16, APOD, GRN, SEC11C, UBE2G1, SCP2, UBTD1, GLTP, MXD1, SCRIB, ERMP1, GALNT3, DOC2B, YIPF1, HSPB1, RNF19B, CMTM6, CCDC85C, ZSWIM4, NCCRP1, ITPR3, POLR2J3, UGCG, ABCD3, AKR1B15, ATF5, HLA-G, SAMD4B, SLCO4C1, GGCT, NIPAL4, PIP4K2C, GTF3C6, SMIM22, RXRA, BRWD1, RALGAPA2, UPP1, TAP1, TTC39B, ARF5, CLIC5, PDE8B, OSBPL3, SMAP2, HLA-C, CACUL1, CYFIP1, OAS2, SLC27A4, GPX3, GPR137, ZNF365, LMO7, FAM221A, SCAMP2, ATP6V0E1, CHMP5, TXN, ADAM28, SLC35G1, WNT5A, RHOD, WWP2, NCF2, GAN, PML, HECTD1, SLC25A25, FLG, IFT172, TGFB3, CYTH1, SH2D4A, MSMO1, PLEKHM1, GID8, MPZL2, DNAJC17, SH3BP2, FETUB, PDLIM2, KIF1C, AKR1B10, PYDC1, ARLN, CARD9, SERPINB3, TMPRSS3, PDCD6IP, PSAP, FKBP9, FAM3C, SORT1, RASSF4, KCTD11, CD36, SYAP1, CNFN, RABGAP1L, NPW, RUNX3, TCN2, CD68, FBP1, CCDC6, KRT18, MGAT4A, PARP14, MAL, DLX6, PLAC8, DOCK9, DYNLRB1, PLA2G2F, PIP, IRF6, ALPK1, EFHD2, CARD18, RAP1A, UPK3BL1, RHCG, CYBA, TOB1, ZNF626, MAPK10, ATP12A, TMEM254, SLC31A1, GJB4, PIM3, MVK, KLHDC7B, TMPRSS11D, LTF, DNAJA4, HYCC2, CEACAM5, CASP4, PAIP2B, SLC38A10, DECR1, BAALC, C5orf46, CD55, JTB, ODF2L, GRB7, SBSN, NAT1, MED24, TRIP10, TGFA, ETHE1, BLOC1S1, ADIPOR1, PRSS8, ACSL1, NLRC5, MMP24OS, GSKIP, PDLIM4, H1-2, DEFB4A, DDHD1, RBM47, MINDY1, GRAMD1C, PLAUR, EZR, CALML3, EIF4G2, TOLLIP, GJB3, ARHGAP30, TRIM22, MACROH2A1, VAV3, PLIN3, SAT1, NACA2, STEAP4, PON2, STRBP, SFT2D2, EIF4EBP2, PSMB8, SH3YL1, C1orf116, FBXW5, XG, NAMPT, TMPRSS13, VAT1, ELK4, AP1B1, APOL3, PIGR, FKBP4, SRP19, ZBTB7C, WARS1, C17orf58, CEACAM6, ELOVL4, MID1IP1, KLK7, ZNF83, RPS6KB2, ARHGEF12, HLA-B, C9orf72, REXO2, OSTF1, SLC12A6, GRK2, SLC44A4, ADGRF1, MYH9, TMEM273, UGP2, KLHL18, GUCY1A1, PGCKA1, PLCH2, CHI3L2, TRAM1, DHX32, PON3, RAB3D, ST6GALNAC1, LYST, UQCR10, SLC60A1, ABRACL, DENND2D, FHDC1, SNCG, KCNJ18, DHRS11, IGFL1, GCH1, ZNF750, CEP15, RARG, RAB9A, HES4, SLC25A23, SPTSSB, CWH43, TRIM29, MGP, PSMA6, CMIP, RNF141, SMAD3, PHAF1, MFSD6, CEP170B, BCL2L1, HIP1R, ATP6AP2, C9orf85, ARHGEF16, SERPINB8, BARX2, CFLAR, TMEM229B, POMC, ANXA1, ESPN, LARP4B, TMC4, GPR157, SAA2, CMKLR2, PHLDA2, TINCR, AIRE, HMGA1, LURAP1L, CAPN1, DPP7, TAB3, NECTIN2, RPS27L, MFAP3L, GABARAPL1, CROT, FBRS, MKRN1, EIPR1, ALDH3B2, STK38, TFAP2A, TAB2, GREM1, RALGDS, SBF1, DGAT2, SBNO2, PANK3, IRF5, LGALS7, CAST, FAM3D, SLITRK4, STIM1, MR1, POR, KLF6, GPRC5A, ARHGEF37, VWA5A, TBC1D9, CLDN1, HOPX, ANKRD65, HAL, IL1RN, IFITM10, PGLYRP4, CCDC9B, RTKN2, OVOL1, RSAD2, CDH1, AFDN, ZDHHC13, ANXA11, GPX4, KLK8, KRT33B, ZNF117, PPM1H

Column: 41467_2021_21346_MOESM6_ESM.xlsx-Neuroendocrine-Unnamed_0
Caption: further define heterogeneity within the epithelial compartment, the three epithelial superclusters (Fig. 1d, Epithelium-1, -**2**)  Supplementary Data 2
Genes (1909): KDM1A, PRMT1, CPM, DLGAP4, RNF186, HSD17B12, ARHGAP18, DPP7, EPS8L2, OFD1, MED17, STX2, HDGF, ZNF428, CEP104, STMN4, CEL, KCNH6, CCDC157, PACSIN1, GPC2, PPP1R42, MFSD6, C16orf46, CYB5R1, RBM38, DLL3, TMED4, VASP, CHN1, SCOC, MAPT, FGFR3, TSPYL4, DPYSL2, NIPAL3, KALRN, BAG2, MRPS21, CCDC107, NOC2L, RNF213, TCEAL9, LIPE, CDKN2D, PIAS4, ANKRD13D, GRAMD1A, NPEPPS, YIPF4, SH3BGRL3, SLC36A4, UNC80, NHLRC3, MUC20, CHRNA3, ONECUT2, KCTD17, RPH3AL, MAPK8IP2, YPEL3, FAM222B, USP33, UFC1, OBI1, COQ10B, SPINT2, TMED8, GLCCI1, MTF2, CLNK, FBXL2, ISCU, MANF, NECTIN1, PTP4A3, KCNK9, MACO1, TUBB2B, SMTNL2, PROSER3, STRC, MLF1, ASCL3, MKRN1, NTHL1, EBF3, SEMA3B, FAM171B, COPA, MDM4, ARID3A, BAIAP2L2, MS4A8, IFT74, PCBP2, UBE2I, PRR5, SNRPB2, ATOH1, HIPK2, ACTB, PTPN4, KDM6B, VWA1, IFT88, JTB, CDH2, MPHOSPH9, ZC2HC1A, RSPH9, TOGARAM1, A1BG, POGZ, NDUFS4, NDUFS3, ARNT2, MT-ND3, RAB26, CACNB3, TJAP1, NBEA, CLEC18B, GKAP1, NMT1, CCDC146, GRB2, TLE1, PRR4, CFAP53, AFDN, RTL8A, MT-ND6, H1-0, PHF14, CANX, IFI44, BICDL2, CNOT7, SLC35B1, JPT1, SOCS4, SVIP, PEBP1, KCNH5, TBC1D24, TEAD2, SSBP4, AGPAT2, C8orf33, SOCS2, SERP1, SSTR1, SHTN1, MARVELD2, KLHL24, LURAP1L, PBXIP1, NAPA, PCSK1, CBX5, IFT38, PEG10, AFAP1, PIN4, DTNA, UBE2S, DUSP26, CAMK2B, FKBP2, LHX3, DIXDC1, PLS1, IVD, CRACDL, C2orf68, RMND5A, ZFAND6, HERC2, ECRG4, TBCB, DDX52, RNF19A, ACTR5, RASSF3, SEC61B, FABP4, EIF5B, DDX24, CNIH1, TSPO, ILF2, MYO1B, NREP, CORO2A, FBXO16, CIRBP, HECTD4, GABPB1, KPNA5, TMEM184A, BRD9, SPAG9, CBLN4, RIIAD1, BDH1, RSPH4A, KIAA2012, CHCHD2, GMCL1, CHST11, SH2D3C, ATP8A1, NME3, SMIM18, DCBLD1, DSTN, RGS10, NIPSNAP3A, GDF11, IL23A, CAMTA1, ATP6V1A, TSPAN15, NPAS4, MT-CO1, RTL6, ATP6AP1, KLF13, MAP6, MAP1B, KMT2E, ACTG1, TP53BP1, DTNBP1, FSD1L, C17orf100, RTN1, TSHZ2, MUS81, RSBN1, DCLK3, KCNJ12, KCNQ2, ANKEF1, YBX1, C2CD4C, DPY30, TES, TRIM13, NECAB2, MDGA1, CHMP3, CRACR2B, ARMC1, SLC37A1, GNG2, RPS29, SH3GLB1, WRNIP1, TEKT2, PRKAR1A, COQ4, ACOX1, TMEM255B, GRM4, ADGRL3, SRP19, DYRK1B, IFI6, CCDC74A, CLDN6, DLG1, ZDHHC21, NDUFB2, DNAJC7, GSE1, GET1, RAB6A, DRC1, ANKFN1, CADM1, NEURL1B, CFLAR, LDB3, SMIM22, ZMIZ1, RPS11, RO60, LPGAT1, TPI1, ROPN1L, CISD2, FADS1, COX6A1, ATP6V1D, RPS3, USHBP1, NR2F2, TAF11, FNBP1L, INSYN2A, NOVA1, NDUFB11, CCNI, STMN3, DNAAF2, ESPL1, RIMS3, IFT56, LYSMD2, YPEL2, ADAR, GRB7, KLF7, YWHAZ, EPCAM, CD3G, TTC14, SATB1, PPDPF, HBA2, NECAB3, TEAD1, KMT5B, DAPL1, CDH23, KLHL35, CNPY2, CELSR2, SAXO6, ME2, CCT3, ZNF518A, STK38, TRIOBP, PIERCE1, LRRIQ1, LANCL2, NDUFB10, TOX3, FANK1, NUMA1, SLC25A33, PCBP1, SOX2, PAX2, TCEAL5, CPLX2, JMY, GUCA1A, PLEKHB1, NDUFA7, SEMA6A, VOPP1, TMEM147, C15orf61, PHIP, DCX, ELAPOR1, HAGHL, RABL2B, PRR7, MRAP2, CFAP119, FAM117A, PDPK1, RNF224, AGBL4, CCDC40, EMC7, SLC12A6, SGPL1, TESC, KIT, MIF, HNRNPUL1, PGAP4, WRN, PRH1, KLK12, SEMA3A, HYCC1, ZNF397, PAFAH1B3, TBC1D19, COQ6, ATXN7L3B, B3GNT2, MTMR9, RPGR, H2AZ2, SOX9, CCNY, KAT6B, SYT1, LCORL, DYNLT1, MDH1B, RPRML, UBXN1, APEX1, MAPK8IP1, TPPP3, CDH7, SYNE4, KLC2, CCNG2, EPS8, ORMDL3, ZNF385A, CADM2, STARD10, RABAC1, TM9SF2, USP3, DNAJC10, MTHFD2, DNAAF1, DLG4, APOL4, CDK5R1, EXOC7, ANAPC13, PPM1G, RPN2, BRD7, PPP2R5B, RALGDS, DDX6, NYAP1, RPL3, BRSK2, EBNA1BP2, TLCD3B, PTMS, CPEB4, SSX2IP, RPN1, RXYLT1, IGSF1, NRDE2, EIF2S2, RBFOX2, HOOK1, REEP2, PNISR, ZEB2, UBE2N, TERF2IP, TSPAN17, PNMA1, HIGD1B, BEX1, YIPF6, SPAG16, C2orf69, NEUROD2, TUBA1A, MLPH, XTBD1, ATP1B1, RTF1, VPS72, COTL1, DMPK, PRPH, ARSG, UBE2F, COX6C, SCAI, RPS21, LRRC49, CEP41, DRC9, PLBD2, NRXN3, CLDN5, PFDN2, TOM1L2, CCDC110, DNAJC6, IFT57, LMO4, CIMIP1, SUN2, CDCA5, STRBP, EYA1, FTL, NAE1, CREB1, MRLN, TMEM61, IST1, GPATCH2, CETN2, RBP1, NDUFB1, ACTL6B, ADA2, CERKL, KIAA0232, TRMT10C, BEX2, CWF19L2, TMPRSS3, FAM229B, H2BC21, MRPL33, RBBP4, NELL1, DHX36, KIF21A, ZNF536, PTGES2, SLC39A3, ABHD14A, CRIP2, DACH1, RAB11A, TULP4, EPB41, MARCHF3, NDUFB9, EID1, TEX9, FAIM2, HRK, NEUROD6, CEP152, CYFIP2, STMN1, CCDC74B, MISP, DUSP8, SIRAL2, ABHD6, RNPS1, RNF11, KMT5C, SLC39A7, HK1, ZNF91, ST18, LRRC61, GPX2, CCP110, ATP6V1G1, H4C11, KMT2C, TBCC, NEB, UPF3A, ENO2, CEP72, NOTCH1, COQ10A, SEZ6L, TEKT1, TMEM98, EGR4, ZSCAN18, SSB, LEF1, WNT10A, PIR, TMEM167A, BCAR1, PLEKHO1, TMEM231, PLCG2, TCTN1, ADAMTS6, ZNF664, RAB5B, UBXN11, MAP9, OLFML2B, NDUFA5, TRAPPC4, CEP85L, CTNND2, ARHGEF7, ACOT13, CLRN1, A4GALT, EMC4, PLLP, BEX3, SLC25A25, PPP1R14B, GARRE1, VEZT, CNIH2, SKP1, RASD2, NCOR1, SSC4D, MARCHF9, CD3D, AP4M1, KHDRBS1, RIMKLA, MRPL41, ADAD1, DCC, RBM24, PLAG1, JAKMIP2, SLCO3A1, LARP1B, HLX, EIF4A2, SLC25A29, ICA1L, SPATA2L, HCN1, PNO1, TLE5, CCT8, TRPM2, ARPC5, PLAAT3, PKIG, NDUFB7, ZFHX4, FUNDC1, PTOV1, GTF2IRD1, HOMER2, ABHD2, LIMD2, CHRNA1, PLPP5, KCNH2, CFAP144, C14orf132, MYBPHL, LFNG, ADK, PTS, STIM2, CYTH2, BRD3, SLIRP, TOP1, CLSTN1, SPAG1, SHROOM3, SPTBN4, CFAP95, CCT2, CLDND1, CFAP126, COL4A1, NLRP1, RSPH1, TMCC2, RDH5, ILF3, DNALI1, MYO7A, DNAJC5B, PHTF1, NEUROD4, EFCAB10, BAMBI, PTMA, RTN3, SEC62, XRCC5, MARCHF6, CSTF3, SYT13, PIERCE2, ACSL6, BBLN, FAM174A, IFT27, CRMP1, MECP2, NECAP1, C12orf57, TFDP2, IFI27, RNF150, NGB, TNNT1, LAMTOR5, RHBDD2, DAP, SLC12A5, SLC39A6, REC8, MEIS2, GFRA4, ADAMTS5, DYNC1LI1, SMIM14, ABCC9, PEX5L, SYT14, BPHL, SUN1, SUMO2, RUFY3, C20orf96, ABCA5, SSR2, DDX46, RPS26, ACTR3B, NHSL1, HIGD1A, MAPRE3, ADGRV1, PSMB10, SPEF1, RABGGTB, MCTS1, ARID1A, KRTCAP2, DNM1L, CDC42SE2, MGRN1, CYLD, RNF145, DHX40, COX8A, UBXN6, COPE, ARC, MGLL, DBN1, ENC1, STRAP, PPM1B, ABCC3, KNOP1, CALM2, KDM5B, CLUL1, LIN7B, YTHDC1, RSPH3, SIAH2, CEP15, PDXDC1, NWD1, PPP1R9A, SNAPC3, SCG3, HAGH, AGAP3, PPP1R27, UBE2Q2, NEFM, TMSB10, RICTOR, ING4, PRXL2A, CDK5R2, SPPL2B, CYBA, ARL8A, NDUFB4, CHGB, CA2, CCDC81, ZNF467, OGA, ZFHX2, DYNLRB1, AP3B2, EGLN3, CCER2, ZNF516, COL13A1, RIMS2, MTCH2, SLC35E2B, CCSER2, SYBU, OS9, RGS17, HTATSF1, KLHDC9, CACNA2D1, DNAH7, CGGBP1, ARSJ, DNAL1, TENM4, CALM1, SON, TMPRSS6, GOLPH3, CCDC191, MAD2L2, SYP, RBFA, GNB1, MPST, IMMP1L, CBX3, NUDT16L1, DNAL4, FYN, ZNF593, CAMK2N1, TRIM36, ACE, ZNF439, CMIP, PNPLA8, CSTPP1, GRIPAP1, HBG2, STXBP1, TMOD2, RPS27L, GAP43, TSGA10, HDAC2, SCIN, CFAP263, UBE2B, YWHAE, TTF1, BCL7A, MT-CO2, HIP1R, CSNK1E, TTLL7, WNK3, LRRC23, PAPSS1, NDRG4, KLHL14, BTBD17, PLXND1, DNAH9, RUNDC1, COX5A, MGAT5, MAP4K4, TMEM258, ASPSCR1, RSAD2, ANXA11, TUBB4B, PGP, NOSIP, KLHDC8A, KIF19, ISG15, NUDT9, ZNHIT1, ADGRB1, DNAJB11, PRND, S100A1, EEF1E1, RNF183, FRMD3, ESYT2, UQCR10, CACNA2D2, ADORA1, UPF2, RALYL, NFIA, ZBTB20, CD24, PTX3, NSMCE1, C18orf32, NTMT1, FOXJ1, C8orf82, ERICH3, NOL4, UQCRQ, GRIA2, DYNC1I2, TMEM14A, FSD1, RFX1, FZD7, KLF12, SPAG6, EIF3J, MAP1LC3A, GNAI2, HSD11B1L, ITGA3, PAK3, NUCB2, ESRRA, PCCA, CCZ1, CCDC39, GDE1, RAB39B, DYNC2I1, TCEAL2, QPCT, ENKUR, EFHC1, RNF182, TCP10L, AKR1B1, ZIC2, ZNF431, SLC25A22, CPTP, SECISBP2, PSMB8, BASP1, SMKR1, CCDC88C, ATF6, FBXO32, GNAZ, HMGB3, RASGEF1B, LIPC, DNAJC18, OTOF, DHTKD1, OSCP1, CYP4F3, MTURN, RFX3, SOX4, DNAAF4, C11orf16, INSR, HNRNPA0, LRRC73, NAV1, RAMP1, ABI2, CFAP276, PRP4K, SINHCAF, KCNA3, NSD2, AUTS2, VGF, RRN3, HSD17B11, SPHKAP, MEGF11, NDUFA9, HROB, ACAP3, FZD3, BTF3L4, RAB3A, MZT1, CEP68, H3-3A, KDM7A, ISL1, TPD52, KLK11, PTAR1, ITGA7, EML1, KHDRBS2, MX1, SFXN3, KCNK3, SSR4, PBRM1, BDNF, CHGA, SCN3B, TDG, ITPR2, IRGQ, NKX6-2, DYNC1H1, PRMT9, MCTP2, CACUL1, LRRC8B, CLDN9, DNAJB6, RERE, SBK1, RUVBL1, FANCF, PISD, NME7, SPATC1L, TCEAL7, RCN1, MARK1, IGFBP2, CATSPER2, EEIG1, ATP6V0E2, BBOF1, ZNF584, PARP9, B4GALT5, ZACN, NME5, CFAP52, TARS1, GOLGA2, ZMYM2, VPS53, HEBP2, KAT6A, GSTM4, UGT8, RUNX1T1, NPHP1, IQCK, NNAT, NEBL, DCTN2, FAM177A1, YPEL1, ANKRD37, TCERG1L, AKNAD1, LYPD8, TSPYL5, ARMCX3, ATP5MC2, KLHL8, SELENOT, CFAP298, DTD1, ATP5MK, SCAND1, FAM227A, ARFGAP3, GFI1, SLC44A3, CFAP20, CRACD, MYO6, SRRM4, GTPBP1, NDUFA1, COX5B, TNRC6B, ATCAY, ASPDH, SRPK2, MAP3K13, MEX3A, RALGPS1, AP2A2, HMGN1, ICA1, CIMIP2C, MYLK2, CFAP43, PFKFB2, CEND1, SP5, KDELR1, PABPN1, BAIAP3, INTU, AP1M2, NUDT14, CAPN10, CHIC2, LGALS3BP, COXFA4L2, ACTL6A, ORAI2, ZDHHC1, PCM1, RAB15, MED24, FAM47E, RDH11, PRDX1, KIF3A, DYNLRB2, DENND6B, TFEB, ZNF552, ENY2, OAS1, ZC3H8, SCPEP1, TXNDC16, KCNB2, NDNF, MB21D2, KIF1A, MYL6, BARHL1, ELOVL4, KIFAP3, C1QTNF4, PCP4, DENND2A, C1orf54, KCNK1, PROX1, SH3PXD2A, MSI1, SPOCK1, NEDD1, RC3H2, RERG, CYB561, NRN1, DHX30, ESPN, L3MBTL4, MORN2, GTF2I, MLLT6, DCAF13, UQCR11, CAPZA2, VBP1, EFR3B, COQ8A, FZD1, TAMALIN, SYT4, RTL10, MSC, RPAIN, CD164L2, SLC27A2, ADAM10, ATP2B2, SMC1A, NOP10, KIDINS220, SYT17, DTX3, MYEF2, CFAP300, MYO15A, TMEM181, ZBED11, BSND, DPCD, WRAP73, IFT81, TEX26, DNAI7, EZR, PAM, ZBBX, PAIP2, NDUFA6, CYB5R4, ROCK1, SMG7, HES6, SVBP, RIMBP2, HDAC5, RBMX, ALDOC, OAZ2, MAFA, NICOL1, MIB2, SYNRG, ASCL1, ZC3H6, KIF3C, SCAMP4, LRRC20, MZF1, H4C3, EYA2, NARS1, SEMA6B, NAT14, RABGAP1L, RPF1, CHMP1B, YWHAH, DUSP10, ATP6V0B, TMSB4X, RHOBTB3, PREP, TMEM134, NDUFC2, SEPTIN6, BMERB1, SEC61G, COMMD6, MT1F, COX6B1, BCL11B, RIC3, SLC12A7, NEUROG1, HPCAL1, ZMYND10, ARPP19, POU4F1, CFAP57, STOM, TMEM50A, MTHFD2L, LZTFL1, VAMP2, APBB1, USP11, AKT3, AKAP9, PTBP1, ZNF426, DCTN3, SSBP3, RYBP, ACTR1A, NEK5, AP3M2, ACTR2, DRC10, AK9, ARMC3, SCG5, SKIC3, AKIRIN2, SEPTIN3, INA, CADM4, DLG2, CCDC112, DRC3, LUC7L3, SYNE2, NPPA, CBFA2T2, PPM1L, CKB, SAMHD1, ZFP90, TUBB4A, PNPT1, FOXO6, CXCR4, CHLSN, ATF6B, SNRNP27, FBXL16, CALY, TOP2B, ARL6, SPOCK2, CYSTM1, SHD, PCBP4, LIAT1, SNAP25, PPA1, CPE, TECPR1, ARF5, AP2B1, FNDC5, BBIP1, KCNJ6, CBFB, COL15A1, DDX1, YWHAB, GDAP1, DNAAF3, TANC2, EBF1, RNF5, STMN2, CTNND1, MIEN1, REM2, RAB1A, SMARCA4, CDC25B, BAZ2B, COQ7, RIPPLY2, ASRGL1, SHF, XRN2, DIPK1B, LRRC53, CFAP77, EMC10, CLXN, KIF9, NKAIN4, RPRM, TTC3, IP6K2, TCEAL3, MORF4L2, BCR, DYDC2, CD34, CABP2, CLDN3, MB, COX7C, TNFRSF18, CFAP45, SNAP91, TMEM178B, METRN, MREG, ADAMTSL2, INSM1, SMARCD1, MEAF6, SEZ6L2, NEUROD1, DGKE, APH1B, SPTLC2, TSPAN2, TWF2, CIAO2B, STX1A, MAML3, STK39, PCSK1N, BCL2, RSF1, STAU2, ASIC2, SLC4A7, HIPK1, PI4KA, CNR1, IRAK1BP1, ARID4B, HNRNPK, TARS3, SYAP1, CFAP221, GABRB3, GIPC3, GDI1, STK33, BSG, SLC25A4, ANKRD65, NEK11, TMEM33, SIX1, SUCO, AARSD1, SOX11, ZNF84, DHRS7, SET, TNFRSF12A, SPSB4, TRAPPC10, SPTAN1, TNNI3, DDX5, GPR4, BSPRY, KCNMA1, DDAH2, COX17, MGAT4C, ACLY, TRA2B, ATP6V1G2, JPH4, LRCH3, EFNA3, SELENOS, CFAP184, BMI1, LRTOMT, DEDD2, CFAP210, SCAMP5, TMEM132E, SPAG8, EVL, SMARCB1, DPYSL4, TNRC6C, METRNL, ACYP1, ABHD11, MTIF3, RAB36, NHP2, CTBP2, HYDIN, ARL3, CNBD2, CASZ1, PPP1R1B, DAZAP2, C12orf76, OTUD7A, MOAP1, SPATA33, FAM131C, PHTF2, PACRG, MAPKAPK5, ZNF765, MAPK8, TMEM183A, GRXCR1, ZMYND8, NIPA2, GPR37L1, UNC93A, CELF3, SLAIN1, SPA17, MYO3B, YIPF3, PTGR3, CIB2, COMMD3, ENAH, NHLH1, CA8, KIAA1614, SIGIRR, GREP1, BCL2L1, SLC8A2, GNAO1, ZNF503, ARL16, SLC35G2, PRUNE2, MT-ND2, SNRPN, KLC1, GADD45GIP1, VCAN, CDK5RAP2, MLLT11, RHPN1, FAM3B, ZDHHC2, TM7SF2, PKIB, CLEC18C, CADPS, RSRC1, RCAN2, MUC6, CFAP46, ZNF33B, TSPAN13, SLC38A8, CCNDBP1, PGM2L1, CRIP3, CELF1, SATB2, ATP6V1C2, NHERF1, OLFM1, TMEM35A, TCF4, CA7, TXNL4A, MICAL1, ATF5, CLGN, WWC1, ZFP91, UNC13A, RASSF6, FBRSL1, SHC2, RBFOX3, RBM6, JARID2, ANKRD24, CLDN4, DDIT4L, EID2B, BLOC1S1, CEP126, ASNS, SPATA7, COL9A3, CCDC34, NDUFA3, SHOX2, RTL8C, ARHGEF2, GMPR, ID4, NEFL, SELENOK, EXOC6, MTX2, GABARAPL2, NRXN1, MTCL2, B9D2, ENG, TRIB2, TRIM33, BIK, SRGAP1, CFAP70, RPS6KL1, SRP9, PLEKHA6, CENPV, SEC11C, JKAMP, CDK5, MARCKSL1, HID1, SPEF2, NSD1, SCARB2, ESPNL, HMGN2, AK1, MAPK6, TBC1D30, PGF, MYCL, SUMO1, TRPM8, AFF4, NTNG2, CAMK4, SCNN1A, ELOC, LONRF2, FRYL, HEPACAM2, ADIPOR1, NRCAM, SLC35E1, SF1, SLC2A1, TAGLN3, MRPL42, MAPK12, ACSL4, RTN4RL2, CARHSP1, MAP1S, PAFAH1B2, PREX1, RPL38, SERINC2, KCNMB2, SLC22A17, PDE5A, NCAM1, UBE2E3, HSH2D, SLC25A39, PPIL6, NUMBL, LSM7, RYR2, KIF5C, HLA-B, MARCHF5, CECR2, RASA4, ZBTB18, CYCS, GNG3, AKAP1, PCLO, PIGP, SYNGR3, UBL5, CPXM2, ELAVL3, TSG101, NPDC1, ZNF620, SMC6, VTA1, LTAP1, IRX2, SYMPK, OCIAD2, ADAM11, SLC12A2, MAP1A, MOK, AURKAIP1, ATP1B3, TUSC3, RAB2A, DGKD, ENPP4, PREPL, FAM241B, RPL37A, BTBD10, USP22, CCT6A, NIN, SCN1B, FABP3, BRD3OS, FAABTP, ZNF821, C21orf58, DNMT3A, CTXN1, IVNS1ABP, SRI, SMARCA5, MID1IP1, SMARCE1, PARD6A, SYT5, TBCA, ATP6V0A1, PRR36, SNRPG, SMARCC1, NDUFA8, CDKN1C, CFAP36, FZD9, PNPLA2, MT-ND1, CAPSL, SLC8A1, PRKX, TNRC6A, LINGO3, SPATA17, CD200, MAP2, GNG4, LAPTM4B, YWHAQ, PLPP4, ATP5ME, CREB3L2, WNK1, ZMIZ2, MAP2K6, DCDC1, ELF3, CDK2AP2, SPON2, DCTN1, DAAM1, BAZ1B, LIN7A, IFT22, EZH2, SYT11, NDUFS5, NONO, PYGB, ST3GAL5, HMBOX1, ZKSCAN1, TOX, SRRM3, BAZ2A, KRT81, SARDH, EMC3, PACC1, CXADR, CETN3, PDZD7, VDAC3, BNIP3L, MRFAP1, ATP5F1E, RNASEH2A, ELOB, MADD, NPTXR, FGF19, NDUFAB1, DDX11, ATP6V1H, FADS2, CLDN7, INTS13, RBP7, FOXP4, DCAF7, ODC1, CFL1, CKMT1A, LRRC27, UCP2, WASF1, TTC39B, APLP1, WDR81, CYP26A1, LYPD1, DPYSL3, MACROH2A1, ZNF750, PRR15L, SRP14, AKT2, H2AC25, MACROH2A2, MEGF9, MCOLN1, TIPE1, NDUFS8, CLIP3, RBM23, SDHAF2, MATCAP1, CELF4, PET100, CFAP157, SRSF10, TMED2, SAMD15, AGO1, TSPAN3, MPPED2, PACSIN2, MMP23B, CALM3, CCDC30, MTREX, HSBP1, FXYD6, UNC5A, SV2A, HNRNPH3, FOXI1, ERO1B, PSENEN, P4HTM, PLCB3, GNG8, MAPK15, VSIG10, LZTS1, LRBA, TMEM132A, GAS2, NDUFS6, DRC4, C11orf58, HLA-C, RGS16, TLE2, STMP1, TACC2, COX7A2, NDEL1, SCGB2A1, ATP8B2, RIPOR2, UBB, TPM1, BPTF, IQCE, USH2A, SARAF, HOOK2, PLIN5, ATF7IP, RUNX1, LSAMP, VEPH1, CACFD1, NARF, BANF1, MFNG, PSME1, TAF7, CEP170, EEF1A1, LYRM2, EIF1B, KIAA2013, USH1C, NEURL1, NHLRC4, KRT86, SLC25A6, ELAVL4, RAB11FIP1, FBLIM1, TBPL1, KSR2, DHPS, LEPROTL1, ZNF75A, ERH, NHERF2, ATP5F1B, ZEB1, PRDX2, CHD7, DDHD1, TRAPPC6A, ZNF24, HBA1, MARK3, DBH, SEPTIN4, ZNF3, KTN1, ATAD1, ATL1, RAB3IP, WDR54, CACNA1A, LRRC24, NDFIP1, TTC7B, MPLKIP, NKX2-2, CCDC181, DYNC2LI1, AHI1, RBPJ, CUTA, PODXL2, CIMAP3, TMCO1, UCHL1, SOWAHA, KIF5B, GPATCH8, ARL4C, DBNDD1, TMEM67, CRELD1, NME1, DEFA5, DUSP18, ILKAP, ANXA6, ARHGAP36, ELMOD1, RUNDC3A, CFAP65, PTTG1IP, HIP1, SLC4A8, C5orf24, NDUFB8, TUBB2A, BAALC, ZNF669, CKMT1B, STARD3NL, SEMA6C, ASPHD1, SSTR2, ODF2L, ERV3-1, PPP1R17, CLEC18A, SPTSSA, HDAC9, SUDS3, SMARCC2, SAMD14, WIPI1, DYNLL1, PTPRS, POLR2K, SHOC2, THSD7B, TMEM59, NHLH2, ATP6V1F, DNAJC12, KLHL23, FSIP1, MAGEF1, CSRNP3, RAB3B, DYNC2I2, CEP89, ABR, CYB5A, MSI2
